Paper: PMC9850495
Source: Rummagene, which extracts columns of genes from supplementary tables. Genes are given as human symbols even where the study used another organism, and not in the table's order.

Column: Table_1.docx-10-Gene
Caption: (Table 1). The definitions of ICH and the 8 psychiatric traits are displayed in **Supplementary Table 1**  Click here for additional data file
Genes (12): AGBL2, AS3MT, CHRNA3, CNNM2, FADS2, FURIN, MANBA, MAPT, NR1H3, PTPRF, RERE, TNXB
